Paper: PMC9633874
Source: Rummagene, which extracts columns of genes from supplementary tables. Genes are given as human symbols even where the study used another organism, and not in the table's order.

Column: mmc2.xlsx-Table_S2-TF-target_pairs_inferred_by_ARACNe
Caption: Document S2. Tables S1–S8
Genes (1326): ZNF836 ZNF181 SP4 TCF7L2 IKZF3 HOXC6 ZNF644 FOXQ1 ZNF268 ZNF222 EGR1 ZIC1 FOXC1 ZNF699 ZFP82 KLF6 ETV7 ZNF17 ZNF628 ZNF775 LBX1 NFIX ZSCAN4 ZFP2 ZKSCAN2 TRPS1 NR4A3 ZBTB48 MNT SRY GCM1 GATA6 ZNF169 ZNF800 ZNF311 ZNF711 ZNF419 CREB3L2 SP100 KLF4 ZNF248 DLX2 E2F5 ZNF394 EOMES ZNF391 ZNF117 RAX2 ZNF317 CUX2 ZNF350 E2F6 ZNF567 ZNF180 FLI1 IRF5 ZNF445 SNAI2 ZBTB7C IRF3 LIN54 OVOL1 CREBL2 ZNF235 POU3F2 NR2F2 PDX1 ZNF267 SALL1 ZNF607 LHX8 IRX6 TCF23 ZBTB46 EN2 ZNF653 THAP2 ASCL1 ZXDC GSX1 POU4F1 ZNF500 ZNF655 NFE2L2 FOXS1 NFKB1 ZBTB33 RFX7 ZNF420 FOXJ3 CXXC4 ZNF528 ZNF227 LBX2 SMAD3 ZNF770 AIRE ZNF226 ZNF430 REL MXI1 EHF ZNF48 PROX2 NPAS1 ZNF438 NR1H3 SP110 KLF2 IRF7 BCL6 TP53 HESX1 YY1 ZNF224 ZNF491 DR1 PRDM15 ZNF517 BSX ARID3B NEUROG1 ZNF829 PURB CLOCK KMT2B RFX5 ZNF345 SOX15 GBX2 KLF16 PAX7 ZNF776 VSX1 SREBF2 THAP10 GLIS1 ZNF100 IRX5 FOXB1 ZNF585A RELA HOXA13 AEBP2 ZNF605 RREB1 HHEX TERF1 MYC MEIS2 VSX2 HOMEZ IKZF4 PAX4 TSHZ2 ZNF485 KLF7 ZNF570 HLF ZEB2 NKX2-3 CSRNP2 NPAS4 L3MBTL1 LHX6 YBX2 EBF2 TSC22D1 ZBTB16 ZNF718 NR1D2 MAX ZSCAN1 ZSCAN31 EMX1 ZNF689 DDIT3 FOSL2 GLYR1 GRHL3 HSF2 ZNF417 POU2F3 ZNF3 RFX3 ZBTB38 NR1I2 OLIG3 NR2F1 JUNB OTX1 ZNF626 ZNF519 ZNF207 ATF2 ZNF112 ZNF511 STAT4 ZNF41 NFATC2 TWIST2 GATA5 MECP2 SATB2 ZNF544 ZNF165 CEBPZ CREB5 NFATC3 SOX8 ZNF415 THRA EGR2 THAP9 ZBED4 MYF6 SOHLH1 ZNF782 DEAF1 TCF7 E2F2 ZNF14 FOXO3 ZNF764 ZSCAN16 ZNF557 HOXA2 IKZF2 IRF6 FOXA3 SCRT1 HAND2 HOXC8 PEG3 PRDM8 ZNF784 ZBTB4 ZNF284 FOXD3 ZSCAN22 SATB1 SOX30 ZNF792 IRF8 ESR1 MYCL ZNF592 WIZ ZNF160 TFEC ALX4 ZNF266 HEYL FOXL1 FOXM1 ZNF33A NKX3-2 SIX5 POU6F2 TBX18 GLI1 MBD1 DMRTA1 ZNF551 MSX2 PRDM14 SOX18 ZNF766 ZNF541 ATF1 USF2 TBX2 ZNF71 ESR2 SOX7 MSX1 RHOXF1 ZNF670 KLF15 IRX1 CEBPB GATA4 ZBTB44 ZNF737 FOXI1 SMAD1 BATF3 POU3F1 SIX4 NR6A1 GFI1 NR5A2 NFE2L1 SOX9 SPZ1 ZNF81 TAL1 ZNF527 ZNF91 GATAD2A ZNF2 ZNF512B PBX3 SPDEF HSF1 ZNF205 ZNF518B FOXH1 GZF1 ZNF75D ELF4 WT1 BATF2 ZNF860 NHLH1 PROP1 ONECUT1 IRX4 NR2E1 ZFP14 ZNF155 KDM5B HIF3A ZNF213 MAFF IKZF5 ZKSCAN7 SPI1 HOXC13 RXRA HNF1A OVOL2 HOXA4 MITF ZNF597 ZNF230 ZNF281 NOTO ZNF787 TEAD1 PAX1 ZNF618 TFAP2E ZNF786 HMX3 POU5F1 NME2 HOXD13 USF1 ZNF354C ARNT ZNF461 ZNF891 ZNF581 TEF ZNF292 GTF2I FOXP1 E2F7 ZBTB24 SOX3 CREB1 JUN NR3C1 ZNF354A ISL1 EVX1 NR1D1 ZBTB5 ZNF148 ZNF525 NEUROG2 ZBED2 SMAD9 ZSCAN12 ZSCAN21 THAP11 ZNF641 ZNF429 FOXO1 ZNF681 ZNF383 PAX5 ZBTB41 ZNF697 PRDM4 ADNP ZNF483 ZNF559 SOX2 HMX2 TCF12 ZNF654 ST18 GRHL1 ZNF19 ZNF322 MEOX2 TFDP2 ARX PAX3 EVX2 HMGA2 BRF2 FOXL2 ZKSCAN1 ZNF256 HOXA1 ZNF556 GMEB1 STAT6 PAX8 ZFP41 ZBTB26 ZNF358 ZNF546 NFXL1 SCRT2 KLF11 ZNF280D E2F3 ZNF347 SPIB SP140 ZNF442 ZNF736 ONECUT2 ZNF45 ZFY ZNF568 DMRTC2 ZNF208 ZNF333 ZKSCAN8 ZNF791 ZNF132 HMG20A ZNF133 RARA ZNF416 ZNF329 ZNF143 PIN1 RELB ZNF233 ZNF516 SP1 ZBTB25 THAP7 BARX1 JDP2 RFX2 AHR YBX3 RORC PRDM6 NFATC1 ZFP69B ZNF101 HES2 ZNF664 SCX YBX1 ZNF649 LHX3 ZNF536 PLAGL1 OSR2 ARID5B HIVEP1 ELF2 MEOX1 TWIST1 PBX1 BHLHE41 MAFG ARID5A LHX2 ZBTB12 CRX ZBTB35 DMBX1 ZNF300 SOX13 KLF14 NR0B1 ARNT2 ZNF24 GLIS3 ZNF141 DMRT2 ZNF615 THRB ZBTB45 FOSB ZNF124 ZNF678 TCF21 STAT1 ZNF549 ZNF555 ZNF93 NR3C2 ZNF250 ZNF324B FOXC2 ATOH1 NCOA2 ZNF398 NFIB ZNF18 BACH2 NANOG ZNF407 ZNF587 MEIS3 IRX2 TBX4 TBX19 NR1H2 ZNF316 ZNF621 ZNF396 HMBOX1 ZBTB2 ZNF354B ZNF239 ZNF134 ZFP91 ZNF83 DMRTB1 ZNF623 ZNF16 ZSCAN5A EBF3 ZNF565 ZBTB39 ZNF594 SALL3 MYBL2 NFIC ZHX3 HES1 FOXN3 GATA2 SOX4 ZNF691 RXRB TFAP2A HOXB13 BCL6B CDX1 ZNF518A BCL11A MKX ZNF287 ZNF827 ZNF460 ZNF714 PAX9 POU3F3 CENPB ZNF223 BARX2 HIVEP3 ISL2 FOXP3 ATOH8 NFE2 FOXN4 UBP1 LEF1 FOXJ1 ZBTB14 ZNF202 ZFP37 ZBTB20 NFKB2 BATF ZNF189 HOXC10 ZFAT ZNF677 ZBTB40 ZNF273 THAP6 MEF2A SOX5 NFE2L3 ZNF384 ZNF668 ZNF441 ZNF468 PTF1A FOXA1 ZNF740 TBR1 ZBED6 E2F8 STAT2 TFDP1 RBPJ MAFK ZNF318 KDM2A ZNF514 ZNF211 RXRG CREBZF ZNF596 RAX ZNF573 MAZ ZNF404 TCFL5 HSF5 ONECUT3 ZIC4 ZNF662 ZNF613 HOXD3 ZNF507 PAX6 ZNF547 FOXA2 TCF3 ZNF454 ATF6 ZNF569 ZNF595 PGR ZNF682 STAT5A ZNF462 ASCL2 ZBTB18 ZNF750 ZNF146 ZNF571 ZKSCAN3 ZNF814 ZNF513 HMGN3 ZNF576 ZBTB1 ZNF676 NKX6-1 FOXP4 ZNF582 EGR4 ZNF853 HES6 ZNF79 RUNX2 ZNF765 NFATC4 NFYA HOXB5 DLX6 ZNF174 POU2F2 OLIG1 ZNF184 MEIS1 ZBTB8B ZNF90 SIX2 ETS2 ETV4 ZNF418 NR2E3 BNC1 SOX6 ZNF606 ZNF337 ZNF334 DMRT3 SIX6 ZNF584 CREB3L1 EN1 ZNF701 ZNF777 HIVEP2 SHOX HSF4 MAFA ZNF619 ATF4 SETDB1 ZNF264 ZNF808 ZNF397 CEBPD ELK4 ZNF276 POU1F1 ZBTB47 HOXB3 MYB ZNF44 ZNF331 DLX1 SREBF1 ZNF253 POU2AF1 ZIC5 ZBTB7A NEUROD1 ZNF671 ZNF646 ZNF816 E4F1 NR4A1 ZSCAN29 ZNF470 HIC2 ZNF135 ZNF286A ZFP30 EMX2 ZNF575 SIM1 RFX8 ZNF566 ZBTB6 CDC5L ZNF790 ZNF85 NKX2-1 ZNF8 MEF2B ZNF658 ZNF263 ZNF726 ZNF23 IRX3 ZBTB21 ZNF672 HOXA5 ZIM3 BHLHE23 ZNF667 HINFP ZNF277 EBF1 ZFP28 ZNF774 ZNF799 CDX2 STAT3 ZNF530 FOXN2 ZNF282 REST ARID2 IRF1 ZNF616 FOXE1 TBX15 ZNF37A ZNF561 HOXB4 ZIK1 ZNF121 VEZF1 CTCFL ZNF684 ZNF761 ZEB1 PPARG TCF4 E2F4 ZFP92 RFX4 TFEB CEBPE NR5A1 ZNF683 NCOA1 HOXD8 MYRF ZKSCAN4 ETV1 ZNF552 PPARD CUX1 NPAS3 PITX1 MEF2D EBF4 ZNF563 ZNF214 ZNF789 ZNF813 ZNF675 HES4 MGA BMAL1 HIF1A ZNF426 MNX1 NPAS2 ZNF543 ZNF627 ZSCAN32 NFIA NKX2-8 SRF MECOM HBP1 CSRNP1 ZNF257 ZHX2 HEY2 HOXA11 ZNF451 BHLHA15 CIC ZNF624 MYOG TBPL1 CBX2 ETV6 ZNF780B ZNF773 RUNX3 NFAT5 CASZ1 TLX1 DLX4 ZNF620 FIZ1 POU4F2 GSC ZC3H8 ESRRG TEAD3 RBPJL ARID3A SALL2 TP73 GATA1 SP6 FOXK1 RFX1 ZXDA DMTF1 E2F1 NR2C1 ZNF154 ZNF195 ZNF749 ZNF680 ETV3 ZNF841 ZNF319 TFAP4 SOX21 SP2 PHOX2A CSRNP3 ESRRA PITX3 ZNF75A ZNF335 ZNF433 EPAS1 ZNF512 NFX1 POU5F1B ZNF251 ZNF614 ZSCAN26 THAP1 ZGPAT HLX ZNF182 NKX2-2 KLF12 ZNF687 SNAI3 ZNF440 FIGLA TBX21 LHX9 ZNF713 MYT1L ZBTB34 ZSCAN30 PA2G4 RBAK ZNF532 ZNF414 FOXD2 ZNF497 GBX1 ZFP1 ZBTB17 ZBTB7B ZNF674 ATF7 ZNF579 ZNF446 IKZF1 POU6F1 HOXA6 PROX1 BCL11B ZFPM1 RARG TBX3 HOXB7 ZNF30 ZNF74 CEBPG ZNF431 ETV5 ZNF844 TFAP2C ZNF296 HES7 HNF4A IRF9 ZNF846 HOXB9 GLI2 ERF ZNF578 ZNF772 BACH1 MYCN MAF SMAD5 HIC1 HOXA10 GMEB2 NEUROD2 MXD4 RARB PAX2 ZNF524 KLF3 ZNF710 STAT5B ZNF175 ZFX ZNF480 ZNF449 NKX2-5 VDR PURG TGIF1 MLX PHOX2B INSM1 ZNF69 MTF1 PBX4 ISX MLXIP LHX1 ZNF510 ZNF432 ZNF439 ESRRB ZNF366 ZNF562 HMG20B ZNF283 ALX3 CREB3 PRDM2 PLAG1 AR UNCX FOXF2 ZXDB CREM FOXF1 ZNF771 ZNF660 ZNF341 ZNF28 KLF10 ZBTB43 JUND POU4F3 ZNF785 ZNF138 LMX1A ZNF540 TBX20 CREB3L3 ZNF215 GSC2 TSHZ1 ZNF845 ZNF550 ZNF304 MZF1 ZGLP1 FOXG1 ALX1 ZNF496 PRDM5 ZNF32 ZFP3 NHLH2 BPTF CREB3L4 SOX17 ZNF382 ZFP90 ZNF768 ZNF362 THAP4 ZNF669 ELK3 ZNF835 SP5 ZNF600 ZNF692 ZNF629 PRRX2 ZNF34 GTF2B EGR3 ZNF823 NR4A2 ZNF197 PRDM16 ELK1 ZNF502 RLF MYOD1 ZNF610 NR2F6 POU3F4 HNF1B THAP8 VAX2 ZNF280B TRERF1 ZZZ3 ZNF529 HNF4G ZNF501 MLXIPL SNAI1 ZNF229 NFYB GATAD2B PCGF2 ELF1 ZSCAN25 GATA3 AHRR KLF13 MYNN ZNF221 FEV ZNF554 MBD4 FOXJ2 ZNF665 TP63 ZNF76 ZNF280C ZNF443 HOXD12 VENTX MSC PLAGL2 RORB SP8 ZNF574 ZNF274 SOX12 ZNF586 TFAP2B ZSCAN2 ZNF707 ERG SMAD4 ZNF467 ZNF77 ESX1 ZNF708 ZNF548 BARHL1 HOXB8 ZNF410 TGIF2 HEY1 SP3 ZNF444 SKI FOXO6 BARHL2 BHLHE40 MIXL1 TCF15 ZNF526 BMAL2 NKX3-1 ZNF700 MBD2 ELF3 ZBED5 ZBED3 MYBL1 OSR1 HOXD10 ZSCAN20 NRL ZNF506 ZNF200 GLI3 ZNF35 YY2 PATZ1 SOX11 SOX1 HOXD9 FOXP2 ZNF717 HOXA3 OLIG2 KLF8 ZNF302 KLF1 ZFP64 MEF2C MAFB NR2C2 NCOA3 ZNF471 GTF3A TBX1 FOXD1 ZNF572 ZFHX2 NFIL3 ZKSCAN5 ZNF84 ZNF469 ZNF212 ZNF585B KMT2A OTX2 RUNX1 ZFPM2 FOXK2 ZBTB42 ZNF92 ELF5 NKX6-2 SIX3 ZNF652 HAND1 TFE3 FOXN1 TET1 DLX5 ZNF721 ZNF880 ZNF484 POU2F1 ZNF558 ZNF225 PBX2 SETBP1 TEAD4 ZNF43 ETS1 ZNF577 PURA TBX6 HOXB6 CEBPA ZNF7 THAP5 PKNOX2 ZFP42 TBX5 DLX3 LHX4 SIM2 ZBTB22 ZNF487 TERF2 MYT1 ZNF324 GSX2 ZNF436 ZNF236 ZBTB49 GFI1B MXD3 ZFHX3 ZNF490 ZSCAN9 ZFP69 PRRX1 ZNF136 ZNF879 ZNF140 ZNF778 PKNOX1 ZNF275 LYL1 TEAD2 ZBTB11 TFCP2L1 HOXB2 TSHZ3 BBX NR1H4 FEZF2 ZNF793 ATF6B HMX1 ZNF285 ZNF611 BNC2 FOSL1 RORA FOXO4 ZNF408 HOXC12 CXXC1 ZNF22 SALL4 ZNF142 BHLHE22 ZNF599 ZNF837 ZNF589 FOS GLIS2 ATF5 ADNP2 ZFHX4 ZNF107 ZNF320 HOXD11 MXD1 MESP1 HOXA9 SNAPC4 ZBTB32 ZNF33B ZIC3 KLF5 PRDM10 PPARA GLI4 ZNF763 DUXA HMGA1 IRF4 DNMT1 HDX ZNF260 ZNF583 NR1I3 ZIC2 ZNF10 IRF2 THAP3 PITX2 ZHX1 ZNF493 ZBTB37 ZNF639 ZNF423 ZNF234 ZNF746 ZNF26 ETV2 MBD3 TFCP2 NRF1 SIX1 GABPA SP140L ZNF70 GCM2 NFYC TBP ZNF805 ZNF580 HOXC9 HOXC4 ZNF57 DMRT1 ZNF425 LMX1B ZNF343 HOXA7 GRHL2 HES5 ZNF696 ZNF217 ZNF521 HOXC11 VAX1 ZNF219 ZNF232 NOBOX ZNF254 ATF3 TCF7L1 SPIC KLF9 ZNF25 ZFP62 PRDM1 DBP KAT7 ZBED1 CTCF FEZF1 SHOX2 ZNF780A

Column: mmc2.xlsx-Table_S3-TF_activity_enricment
Caption: Document S2. Tables S1–S8
Genes (148): ZBTB4 PITX1 HOXD3 DMRT3 TEF ZBTB40 MYBL2 CASZ1 ZSCAN21 ZIC2 ZNF441 HLF ZNF543 ZNF582 GATA2 ZIC5 EBF3 ZSCAN5A KLF7 TCF7L2 E2F8 NR3C2 ZNF304 RORC TF HIF3A ZNF366 SHOX2 ZNF577 NR4A1 ZBED2 SMAD3 MBD1 ZNF44 ZNF417 ZNF407 HIC2 ZNF112 E2F1 ZNF566 FOXO4 POU2AF1 ZNF776 MECP2 ZNF844 MIXL1 MYB PRDM8 ZNF570 MSX2 PBX1 ZNF559 ZNF649 ZNF136 SP2 NKX2-8 HOXB13 EPAS1 ZFP28 E2F2 ZNF548 ZNF554 JDP2 SIX2 KLF9 ZNF397 FOXP3 SP140 PPARG ZNF17 FOXA2 HOMEZ TAL1 PEG3 ZNF324 ZNF711 BATF ZNF782 SOX13 FOXM1 ZHX3 ZNF750 TSHZ1 MYOD1 HOXA13 PITX2 ZNF778 CXXC4 ZNF502 IRF4 ZBTB34 SETBP1 EN2 ZNF544 ZSCAN31 RARB THRB ZNF189 EVX1 ZBTB43 STAT5B SOX1 ZNF175 NFX1 ZNF154 ZNF585B ZNF540 ZNF697 ZFP3 ZBTB46 ZNF462 ZNF658 ATOH8 ZNF677 BHLHE23 MNX1 HMBOX1 HOXA7 THRA ZNF615 ZNF235 IRF6 ZNF93 DLX4 ZNF433 ZNF618 ZXDC LHX2 ZNF592 ATF5 HOXA6 ZNF684 OTX1 ZNF583 ZNF329 NFIB E2F7 ZNF606 SP8 RXRB ZNF134 NFE2L3 WT1 EMX2 ZBTB42 ZNF274 ZNF347 ZNF211

Column: mmc2.xlsx-Table_S3-Unnamed_4
Caption: Document S2. Tables S1–S8
Genes (84): MLXIPL OVOL1 ZNF273 ELK1 KLF15 E2F1 WT1 DBP ZNF540 KLF2 ZNF711 NFATC1 ZNF92 NFIA MYBL1 ZNF239 HIF3A HLF EMX2 BHLHE23 HEY1 SOX13 HEY2 SOX1 GZF1 ZNF93 MYBL2 EPAS1 ZNF217 GATA2 MEOX2 TAL1 ZBTB38 HOXC10 PITX2 POU5F1B TEF EBF3 ZNF107 NKX3-1 SHOX2 ZNF165 E2F3 IRX1 DMRT3 FOXQ1 ZNF541 ZFP2 RXRG RORC HOXC12 ZIC2 NKX2-8 TCFL5 HMGA2 E2F8 EN2 BNC1 MYCN FOXM1 HOXA13 HOXB13 HMGA1 ZBTB42 ZNF454 SOX17 ETV6 E2F7 NFYB ZNF433 HOXA1 NR4A1 HOXD3 ELF4 HES5 POU3F3 OTX1 ATOH8 ZSCAN31 TF BARX2 FOXF1 PAX2 ETV1

Column: mmc2.xlsx-Table_S4-Unnamed_2
Caption: Document S2. Tables S1–S8
Genes (24): KIF18A NDC80 ARL4C ZFHX4 SNRK N4BP2L2 ESAM TRAIP OLFML3 PPIC MAGI1 SLC1A5 KCTD16 ACADL KIFC1 RCC1 FAAH CABLES1 CBX3 CLEC14A MACROH2A1 ARAP3 RAD51AP1 MRPL18

Column: mmc2.xlsx-Table_S4-Unnamed_3
Caption: Document S2. Tables S1–S8
Genes (8): E2F8 HOXA13 NKX2-8 SOX13 GATA2 PITX2 OTX1 HOXD3

Column: mmc2.xlsx-Table_S7-Pearson_correlation_of_stemness-related_genes_with_ICB_treatment_benefit
Caption: Document S2. Tables S1–S8
Genes (243): SIMC1 MARCHF3 RMND1 TCAP NOP16 MAGOHB ATOSB TTC21A MYOZ1 PHLDA2 ZNF695 RAPGEF2 BRD4 ARMC7 MRPS15 TINAG BTF3 GINS3 CRLF3 SMTN TMEM138 UNC13B EIF3D WASF1 SUPV3L1 PTBP1 COPB1 ANKS1A CEP15 KIAA1586 ZFR CDR2 POLR2D RNF24 DGKB PTPRM G6PD MND1 IDH3G FAT1 DNAJA2 WDR45B MRPL32 CDC7 CNTFR ETF1 TANGO6 DPH3 NANOGP8 LCORL CSNK2B IBTK OTUD7A HYLS1 STK38 COMMD2 ABCF2 DDA1 ESCO2 AGBL4 RWDD2B HIGD2A TOPBP1 XRCC4 SF3B3 ALCAM LHX9 FOXM1 FLNC GSTM4 RABGEF1 AFP NDUFB5 STX18 AFM APOC2 PARG NDUFAF4 DUSP10 POM121 H6PD TCF21 TDG PPA2 AIMP1 HSD17B10 ECHDC1 CNDP2 NUTM2E PKP3 CHRAC1 APOO CSTF3 DCHS2 TMA16 NPY5R PFDN6 TPRKB RBP7 FANCD2 PRPF4 KCNK5 MPHOSPH6 BICC1 GUF1 CDC25A VGF RPGRIP1L PRRC1 SLC34A1 ZNF215 ZFP69B ALPK3 TDRD6 POLR3C YBX1 CCDC30 ZNF367 SKA1 FKBP9 PRCC RAD21L1 FITM1 PANK1 TMA7 CDK20 NDUFB2 MRPL27 TYW5 ABCA12 ENTPD7 KIDINS220 IL17RB RASL12 POP4 WNT3 SAP30BP TMEM72 UBALD2 STARD3 LNX2 DNA2 EDAR ISG20L2 UBTD2 PSME3 SRP14 PLIN4 PAX2 TOM1L2 TUBA4A NFE2L2 RFPL1 NUFIP2 ZHX3 SUGT1 RABEPK SLC28A2 SLFNL1 TAF12 CKAP2L GLYATL1 LIN7A ADSL ENKD1 UCHL3 GORASP2 KCNJ16 PREP SMKR1 PDE4A RBX1 RNGTT EIF4E2 DCAF13 JAG2 ACTA1 RAD54L SLC17A3 ZFP64 GOLM1 GRM6 SNAP29 GXYLT2 DCLRE1B CRYM CAMK2N2 PRELID1 ATP6V1F BICD1 PPIL1 RSU1 CKS2 GFPT2 HSFY2 POLD3 CDC25C KRABD2 STX10 WFDC11 EQTN SPRTN SLC17A5 STRADA CATSPERG PSMB5 LCN12 SCGB1D2 MTMR9 MRPL42 SCN4A SRP19 DCTN2 PHYHD1 RARS2 AMOT WNT2 ZSCAN31 ARHGAP24 SIGLEC12 STYXL1 ZNF540 GPRC5C NEK5 CPT1A DIAPH3 STEAP1B ANOS1 MTMR2 HIGD1A DYRK4 RNF180 TMEM132C PSENEN FHL3 MAPK9 SS18L2 BLTP3A PSPH OTC HSFY1 RAET1G SLC35B3
